Paper: PMC3378448 (part 1 of 2)
Gene lists read by software from the paper's tables and supplementary files (Rummagene). Names were converted to human gene symbols, whatever the organism studied; row order is not kept.

Column: 1741-7015-10-39.nxml--Gene
Caption: biomarkers, 18 of the 26 proteins were identified in proteomic datasets (Tables 3, 4, **5**)  List of pancreas tissue-specific proteins which have not been previously studied as serum cancer or benign disease biomarkersAQP8CTRB1CTRB2CTRCCUZD1KLK1PNLIPRP1PNLIPRP2PRSS3REG1BREG3GSLC30A8
Genes (12): AQP8 PRSS3 CTRB2 REG1B CUZD1 SLC30A8 KLK1 CTRB1 PNLIPRP2 PNLIPRP1 REG3G CTRC

Column: 1741-7015-10-39-S4.XLSX-Number_of_Identifications-Unnamed_4
Caption: in the colon, 36 proteins in the lung, 81 proteins in the pancreas and **4**  Additional file 4List of the databases each protein was identified in. Table with number of databases a protein was identified in and which databases those were for proteins identified in one or more databases for each tissue  Click here for file
Genes (621): NWD1 TST GABRR1 ARHGEF10L MICALL2 S100A6 RELA LTA4H RANBP17 SPTSSA TPGS2 TTC16 SIX1 ARHGDIA FKBP5 GRP AQP4 NPFFR2 S100A4 BPIFB1 CFLAR MRPL38 OTP RWDD1 TMEM108 TARDBP DSG2 AIRIM ZFP91 TPSAB1 ELMOD1 CASP8 CFAP36 SCARB2 DDR1 ARHGEF11 TXNRD2 ABCC4 WDR83 MUC1 CSF2 NKX2-1 ADGRF5 GLIPR2 PSAP CWF19L1 DLEC1 LPCAT1 PRCC RPS6KA6 CCN2 NR3C1 LRPAP1 SP100 TP53RK ACP5 DIPK1A MCEMP1 FER RAD21 POPDC1 CKAP5 NR0B1 MS4A15 MTDH SERPINH1 RBFA MRPS10 FGR BRF2 IRX3 DAZ4 ZNF709 ALOX5 ACADS TYROBP SCAMP2 CYTL1 CXCL16 NR4A2 NFKBIE MFAP4 CAPSL DUS3L CEP350 MECP2 ESYT3 PPA1 GPN2 FGF14 CCL18 MRPS22 SLC35D3 ACAT1 TLR5 TBX1 CHRM2 P4HA1 ME2 ASB4 CMTM2 PDE3B PITRM1 SAFB ANXA1 PREB SPTLC1 DEPP1 CHUK KLHL36 FIBIN DECR1 CSKMT AGR3 WDR38 MRC1 RIN3 AKT1 SQOR INSM1 ZWINT MEIS3 ADAMTS18 CIMIP1 RPS6KB2 ALCAM CAPS HSPB9 SLC6A3 BRI3 AHDC1 ANXA3 RTKN2 DDRGK1 DNASE2B FGFR4 KANK2 SASH1 PGC SMCR8 TAF5 OS9 ZBTB40 CHAF1B CTBP2 CA2 FLRT3 DCUN1D4 SOX11 SEC14L1 RSPO2 SDCBP STAM2 PPM1K LTC4S PCDHA3 ABCA3 TLE6 LOC102724197 NAPSA MEGF8 AKR1C2 B2M AGER EMD STAT3 DLC1 SMARCC2 IFT57 LTBP1 UROD SERAC1 MRPL40 XPO5 CNMD TBX4 SCGB1A1 PLXNA1 GGTLC1 ARHGAP33 TAF10 FAM162B SNW1 UQCRC1 MID1IP1 NPR1 SERINC1 CLDN3 APLP2 SOD2 ATP11A TLR8 RIMKLA DENND3 CCDC171 DMRT2 AVPI1 YWHAG VASP URGCP CREB1 SAXO6 CHAMP1 CAV2 NUMA1 TXNIP ECE1 BRMS1L UNC13B PDS5B NFKB1 MYOM2 THRAP3 ERCC1 MET EVA1C XRCC5 RXRA SLC25A10 DAZAP1 RBM6 MEIS2 TDRD5 CCL19 DPP7 ADO PHF21B QSOX1 NDUFC2-KCTD14 SUSD2 MTO1 RAB9A WARS1 DBT SCEL CPB2 TAF4 FOXA2 SPAG17 TBX5 TOX2 ADAMTS8 SFTPD CKS1B XYLB RAD17 DNMT3A TXNDC11 SFTPB MAMDC2 AP4B1 AFAP1L1 LMCD1 MST1R TKTL1 TDRD1 COL21A1 CHRD RNF17 VEPH1 MARCO TRPM8 SMARCB1 ANXA4 PYCARD CCL2 CLDN18 CACNA2D2 ZCCHC3 OGDH WWC3 CBX3 YKT6 CDC42EP4 CLYBL DRC8 WNT9A TMPO PTPDC1 SERPINA3 PZP ATP6V1H UGGT1 MDH2 MAP3K8 PISD FBXO7 TREM1 RNF157 TACC1 PGLS STOML3 MYH10 SPTBN1 SRSF6 SSB RPAP3 TMC5 MATR3 CDK9 BLZF1 PARN ATP8A2 CTSO OTUD6B MRE11 BNIP3L CDR2 MMP9 CACNG2 CYB5R1 PLA2G15 ARB2A YWHAE CTIF DRD2 TOP1MT SYVN1 SGSM2 PRKCD DAZ1 RCCD1 NBEAL2 KIRREL2 SFTPA2 CTBS AOC3 ZC3H18 SCGB3A1 NECTIN1 SLC1A1 GPRC5A REXO1 CAMSAP1 HTR3A RAD50 ZNF24 LRRC36 NUP43 PHYH MAPK4 AHR POGZ ACTL9 NTRK2 HIGD1B FASN POR FCN3 CDH5 ANXA6 PPAN RPS6KA3 CXCL5 FEN1 PDIA5 CFAP54 ZNF467 PTPN22 NUCLEOLIN SLC34A2 KCTD14 ABCG1 SEC14L3 HYAL2 FGL2 TPH1 PDIA3 TTC4 LSP1 INMT ATP6V1E1 POLR2F ICAM1 GGTLC2 CTAGE4 PLAC9 TMEM163 ENTREP2 GTPBP6 TLCD1 ECHS1 RPA2 PKM PPP1R17 MTA2 CRTAC1 CYP1A1 CLCN2 TRIM21 TSC22D1 LRRK2 BCAP31 ASCL1 ZCCHC8 RAMAC PLEKHS1 GGTLC3 LAMP3 TBXT MBIP NCAPG PPID TMEM179 UPK3B ERP29 UBTF CD55 RAMP3 TERF2 NEDD9 CTAGE8 EPHB3 ALDH4A1 IRX6 ITLN1 ADCK2 LUC7L3 OAS1 SYNRG SFTPC TLN1 SMARCC1 RNF145 S100A10 VMO1 SNTN MRPL14 TOR1B FLII AKR1B10 RAP1GAP SH2D1A APOBR ATP5F1B FAM216B ARL8A CA4 SOWAHD NNT H1-10 YARS1 FGG VIPR1 PDIA4 SUMF2 SLIT2 CYP4B1 PRPF8 BRDT PLD3 SCGB3A2 XRCC1 KYAT1 SNX25 SCAF4 HDGFL3 CDKL3 SVIL YES1 SGK1 SORT1 PBX4 EPB41L2 SPTAN1 TUBB NAB2 TMEM125 NCF2 PPP1R8 MCM4 IL7R CHST6 TOMM20 MED12 MAX FAM174B ZFPM1 SYK TAF1 RRBP1 CANX PRMT3 NSD3 CDH1 RBM20 SCTR PCNX4 SF3A1 RASGEF1B DNAH8 TAGLN TXNRD1 PSME3 MAPK1 CLDN5 BAX EMP2 TCF4 PPP4R3B GPR4 SLC46A2 CLCC1 TRMT61B TNK2 MCF2L2 SLC15A3 ZMYND11 PON2 PPP1R13B PSEN1 SUN1 OXSR1 SGSH PECR MSTN GGT1 SDC3 C1GALT1 SLAMF8 MIA2 GLP2R BPIFA1 GPR84 MIER2 SLC39A8 RRM2B ALYREF FMO2 MYO1B MYC SPMIP3 KCNS3 MSLN TMEM100 COPS5 FGF18 RTN4RL1 ALPK2 VCP WASL MEF2D DIAPH2 MS4A8 NPM1 CTSS MDM2 C16orf89 PKD2 TRH DNAH12 CLEC10A DARS2 LRRC7 USP10 CTSD XKR7 SMU1 PA2G4 CTSB OLR1 KCNA4 CDKN1B NR5A2 MSN EGFL7 STEEP1 KMT2A FAM217B MLF2 MDGA1 GRAMD4 TCF12 SOX1 NDNF TXN2 PCDHB16 TBC1D2 SAR1A CCM2L FLNA MUC5AC LZTS1 FBP1 ANKRD29 VIM SLCO2A1 XYLT1 ACCS DRAM1 NPC2 CPT2 RPL10 AK1 IRX5 ADH7 CAMK2N2 CCDC17 CFC1 HCN4 UBE2U TMEM218 DPEP2 NHLH1 MAP3K6 ALDH3B1 RAB11FIP1 NBN SIM1 SELENBP1 TUBA4A ZNF564 PTGER4 ERAL1 PRELP SLC6A14 SIRT1 CTAGE9 SOX7 ANGPT1 B4GALT1

Column: 1741-7015-10-39-S4.XLSX-Number_of_Identifications-Unnamed_8
Genes (973): CELA2B RFX6 KCNJ8 FAM120B HGFAC PSMD6 SLC41A1 STEEP1 EIF4EBP1 VWA1 CD1E MYO10 PDGFB SLC16A12 PKHD1 DAGLA POC1B FOXK1 NDUFAF1 MAST3 NPFF TBC1D15 CAGE1 NDUFA8 C2CD4B HHLA1 BCAP31 VIP G6PC2 SLC8A2 SYCN SH3YL1 BRF2 PI4KB UBA1 E2F1 RSPO2 ATP1A1 SF3A1 RAD50 CTRL GUCA1C CEL BLVRB LRIG1 ANXA4 RNF19A TXN2 KCNG1 SYT16 CDK5R2 UMPS GMNN SHC1 GCN1 PM20D1 PCLO PRR15L PRMT3 OAS1 SAR1A SNRNP40 ENAH CSTF2 CNTROB LRRC2 HNRNPK UBE2R2 ALYREF VBP1 CTAGE4 BMP10 BTBD3 ERGIC1 ZKSCAN1 EDC3 EPCIP CFAP298 CDH1 RBL2 SLC44A4 KTN1 NOTCH1 AQP8 MRPS10 TRMT9B FBXL4 CNTLN HSPD1 SFRP5 ABCB11 ARSG CCL2 FAM110B SIM1 PDIA4 BBOF1 CELA2A KARS1 BLTP3B HEATR4 AS3MT THRAP3 RAB23 G3BP2 EFCAB14 WIPF2 PRCC SST PPP4R3B GOPC GLCCI1 CELF3 RPN2 TDRD9 CLDN3 SNW1 GIGYF1 MAP7 ARFGAP2 CRYBA2 CUL4B SCAF4 DCAF8 SUPT20H DPEP1 MUC5AC PSAP MAPK1 PSMB2 ZNF565 UQCRC1 PCNX4 PTPN18 IARS2 MTA2 CLIP2 OXSM ATP6V1E1 HABP2 TIMM50 RABAC1 MAFB LIMK1 LUZP1 PGM3 OR1F1 UHRF2 TXNL1 CNIH2 UCN3 SERTAD2 ANKRD26 CUL5 EMD GTF2E2 TP53BP1 AKT1 APIP ANGEL1 PREB ERP27 NAV3 PRKACB KLK1 SUB1 THPO ABCC4 CGN PDX1 SMARCB1 YBEY SCRN2 RBP7 SUN1 P4HA2 FBXO27 FKBP3 NPC1L1 ALG5 KRT23 SLC52A3 AHCY CDC27 MECP2 KLHL38 ERICH5 GSAP PAX6 SPATS1 CHAMP1 NUMA1 TTC7A ACLY C22orf42 PROCA1 PTGDR2 CPB1 CIROZ FANCD2 PRPF4 DARS1 ANKRD30A ITFG1 KIAA0408 SRPRB CKAP4 IL22RA1 PRUNE2 EXD2 CSTPP1 AHDC1 DGKH YARS1 SMARCC2 NR4A2 VKORC1 RAD21 GFOD2 RBP1 CLU MDH2 LZTS1 OS9 PPP2R1B PPA1 WDR31 SH2D4A LARP4 PPP1R13B IFT20 CELA3B ATG2A XKR8 SLC25A10 WDR47 PLEKHA8 IFT27 AGA KLK13 MTHFD1 TM4SF4 PSEN2 PACSIN2 SLC27A4 MCM4 ARSL TACC1 BYSL GC SAFB DNAH8 PRSS16 TPST2 NEUROD1 CHD1L IFT56 SLC38A5 PRKCZ KIAA0753 UNC5CL CCDC186 PPP1R8 IL13RA1 GGT6 DERL3 SH3PXD2A MTO1 FBXW7 MAPK6 ADAMTSL2 POC5 GSTK1 ENTPD3 TMEM97 SOX11 CCNT1 CSPG4 TBC1D23 CFTR C5 SEL1L SH3BP4 SPRED3 TMEM234 CCDC190 RBM8A SAXO6 PPM1E ENTPD8 SAP130 TMED6 PON2 AOX1 RAD23B INTS1 ARHGAP1 METTL24 NUCLEOLIN PPP1CC B3GAT1 SPAG5 CCDC90B SERPINF2 SENP2 SRSF6 TST EXOC2 FLNB SLC43A1 EIF4G1 SERPINA4 MED12 BACC1 COX19 STXBP1 LUC7L3 DDX3X FBXO7 C1QL1 MYO5B PPP1R36 TSTD2 WARS2 ADAMTS20 SEC14L5 TTI2 CDK11A PI15 ADCK5 ERCC1 ATP9A IGFBP7 XRCC5 P3H2 RPA2 ZNF502 PARN CD2AP SLC26A9 SCG2 WASL GSTP1 TAF10 BCLAF1 PPWD1 PCSK2 AKAP7 MSTN GNAS CALCOCO1 QRSL1 RGS9 DENND10 TTR IL1R2 PDIA3 AAGAB TAC1 CST9L KCNA5 TMEM45B DLEC1 GCLC PTH1R PIK3C2A JAG2 HDGFL1 FAM174B SYTL4 CHUK CELA3A MLF2 HMGB1 PTPRM NOP58 GIPR CRELD2 CDC42EP4 ZC3H15 NR3C1 DHX9 INTS11 INS DHX29 MEF2D SV2A NFATC4 CHGB CFAP74 CDC5L ANXA6 ATG4D MAPKAP1 MT1A UGGT1 LURAP1 NIBAN1 RPN1 KCNH6 ECH1 FBXL6 TUBA4A RAD9A LAMP1 CTRB1 HBS1L GGCX PNLIPRP2 ZFC3H1 NID1 TARDBP CHEK2 GNMT KRT7 CSNK2B LGALS2 WDR38 DPM2 AMY2A JUNB RGN MRAP PRSS1 GHRL CYCS CANX NSDHL CLYBL NUCB2 SSB CHRM1 OR52D1 TRIM4 ZNF276 SERPINB6 ERRFI1 ARX BAG4 INHA GPKOW MEIOC MASP2 ARHGEF5 GLOD4 ADCYAP1 CCKBR GPRIN2 GAPDH CTAGE8 NECTIN1 GRIPAP1 SPINK1 ARL14 YKT6 DENND4C ADARB2 R3HDM4 AFAP1L1 MAPK3 TTK ABLIM2 NCAPG SMCR8 HNRNPA1 NTSR1 PDCL PRDX4 SURF1 FKBP5 MRPL45 PPP1R1C RBP4 BLZF1 SLC30A8 CLDN4 FAM221A PCBD1 SLC9A5 PDSS2 SP100 HEMK1 AREG IMPDH2 TCF12 GABRA1 SMC1A GIMAP8 POU5F1 TEX11 RPA1 ZCCHC8 TMPRSS4 EDN3 KRTCAP3 PPP1R15A ANXA3 DIP2B SCG5 CSF3 RBM5 AMBP PCDHA3 EPRS1 ISY1 MIF ECE1 BNIP1 SCARB2 ZHX2 HEXIM1 ZFP91 PARP14 DKC1 KCNK16 DELE1 ARPC2 CYB5R1 HTR2C GRN SLC12A9 TMEM174 GALNT2 PFN4 KIRREL2 RPS6KB2 SEC63 GCG CPE POLR2C FAM24B FGL1 DUS3L ATF2 H3-4 PPM1G GALT AKAP9 STAM2 CHST7 ATP5F1B PBLD DKK4 MRPS22 ZNF710 CWF19L1 PYCR1 CLCC1 FOXP2 TBC1D12 COPS5 STK33 HSPA9 LRRN2 MICU3 ITPRID2 TRIM5 COMTD1 HGS IL20RA EIF4ENIF1 ALPK2 PASK IGBP1 PKP1 TSACC MAP3K8 GPR108 ASB17 RNASE1 GCAT EIF4G2 BNIP3 GRK2 MUC5B FEV SYT5 HNRNPA2B1 FKBP11 MRPL18 DENND6B CHAF1B MYOM2 RRM1 SHROOM4 BAX PLA2G1B CRB3 DBT SPMIP3 KCNJ5 ETFB CSTF3 SLC39A14 VTCN1 PHGDH IFT81 KRT8 PNLIPRP1 DFFA CPZ RASA4 TOP1MT KLC4 UBTF ECHS1 RXRA ZNF24 PLCXD3 PALD1 ALDH6A1 PCSK1N NRTN TAF4 TOM1L2 IFT46 RAPH1 CCIN RRBP1 CALB2 OSTN DYRK1B GP2 ERO1B CHMP6 CDH3 RAB9A DHODH ADAD1 ACADM DLL3 PRSS2 THSD1 ALB FAM3B VCP SERPINI2 CRP UFL1 ARHGEF11 PAIP2B ALG2 MKRN2 RSPH1 HNRNPH1 GPHA2 BCL2L13 TELO2 ACADS PRKAG2 MAFA GPR132 CEP15 CDR2 AMY1B GSK3A REG1B CFLAR EPB41L4B UROD TERF2 C1GALT1 AGBL3 PPP5C GOLIM4 FURIN REG1A WNT6 HPN TDRD1 RBPJL HSPB1 VASP MAGED2 NPTX2 AMY1C PCDHGA1 CTAGE9 PECR FREY1 CTRB2 COBL COCH CFC1 EBAG9 METTL25 PLXNA2 PPP1R1A MINDY1 WDR37 KDM6B IL6ST UBQLN2 EIF5 CTSE ZNF22 COX4I1 TNFAIP1 CHGA RFFL AARS1 ASB9 CA12 PENK ABAT COL21A1 F11 SYVN1 PPP2R2D CRYZ WTAP PAK3 LLGL1 ZFPL1 CUZD1 LMNA NF2 ZNF749 RPS6KA3 LIF LEFTY1 APBA1 AQP1 MAP4 RPL10 POLR2F MEIS2 SEMA4D HSP90B1 TAF1 VAPB CTBS CTIF MUCL3 ARHGEF10L TGOLN2 ADPRS PLEKHG2 GDA HDLBP BAG1 SHMT2 APOBEC2 KLK10 RAMAC SYP TKT CHRM2 BMP2K REG3G EIF3A B2M B9D1 DDI2 NOA1 ITGB6 SDC4 CATSPERB AIMP1 INSM1 CTRC SSR1 ENKD1 LRBA GOLGB1 NPM1 CLPS YOD1 DNAJC5 DDX3Y CDH5 XRCC1 ANKMY1 UCK1 SCGN ISLR2 ARSA SLC38A10 FRAS1 TSLIG3B LRWD1 PIDD1 NDUFV3 KRT18 RBM6 TTC4 ATXN3 OGFOD2 INTS6 HDAC1 GRB10 UBXN10 HDAC2 NOSIP GATA2 RACK1 SMARCC1 PRSS3 IQCJ-SCHIP1 USP10 RINL ERLEC1 NUDT15 CREB3L1 MCPH1 GOLT1A CDKN2A ELP2 TERF2IP CKS1B MAF NBEA CPA2 NFIC ATIC TADA2B KATNIP PTP4A2 UCHL1 STK36 GATM TIGD1 WHR1 CPT2 TMEM61 SOS1 GCK ZC3H18 IAPP KHDRBS3 STRADB TTC33 TMEM115 IFT74 TUBD1 ACAT1 ILDR1 ACTL9 PPY TRIM22 TIMCC SERBP1 UTRN TMEM51 IL23A CTSB MIA2 ADRA1D CEP85L PDIA2 GAD2 CEP44 CTNNB1 NSUN4 LRRC59 P4HB PAWR GUCY1B1 TRPC1 GGH ALDOA FAM135B NCAM1 FAM234B SND1 GNB4 PINK1 PBX2 TSEN2 MRE11 HNRNPM HTATIP2 MRPL38 ST6GALNAC4 ZSCAN29 ZMYM5 SLC30A2 DOCK3 PML VGF C10orf95 REXO2 RAP1GAP2 SPTBN1 PA2G4 ABCC8 SSBP1 NKX2-2 CDK7 LMLN RIOK3 IQGAP3 NMT1 PBX1 RAP1GAP CPN1 AKR1A1 DNASE1 WAPL CXCR1 PDIA5 TCIRG1 EHBP1 MATR3 DNMT3A VAMP1 SLC1A1 APEX1 CHM HSF1 TTC17 ABCF2 GPATCH2 REG3A MDM2 RIOX2 CDH2 USF3 ARHGDIA MROH1 CPA1 SGSM2 PTPRN2 TAF5 XPNPEP1 EIF4E TOMM20 TOLLIP MNX1 HNRNPH2 BAAT SAMD9 INSR PNLIP RAB18 PDS5B ZNF598 KRT19 PSAT1 PDCD4 ADAM12 NR5A2 PCSK1 PSME3 TMEM87A RAB3B DISP2 ATP2A3 NME2 CDH22 FGR LY6D SAMD3 AKAP1 HSPB9 IRF2BP1 VWCE SCAMP2 NFIA MAPK13 CLDN7 PITRM1 KIF5A BEX1 MTCL3 ERP29 FZD10 EIF3I FGFR1OP2 RPL5 C1orf116 CCDC198 IZUMO2

Column: 1741-7015-10-39-S4.XLSX-Number_of_Identifications-Unnamed_12
Genes (581): CD151 ZNF615 FAM111A PSEN2 MPPED2 SLC1A5 BBOF1 LRCH3 ABCC4 CGNL1 CCAR2 ESS2 NME4 COBL EBAG9 FAM241B SMARCC1 RPL41 SGSM2 LIF SCUBE2 FOLH1 ABHD11 GREB1 ID2 FCER1A ING2 TOMM20 C1orf116 BNIP3 LIMCH1 STAP2 SLITRK6 SEMG2 CAMSAP3 SLC2A12 HOXD13 TOM1L2 ST6GAL1 USP47 CTSB RABL6 TMEM79 TMC4 EPN3 NR3C1 GLOD4 PTGS2 MRPL57 RPL10 SOD2 NBL1 TARP OXSM ENDOD1 PINK1 SHROOM1 STK24 SUB1 CDK11A KCNJ5 MST1R MZT2B DHDDS CADM4 MYH11 RET SERBP1 LIMK1 PTGFR MARVELD2 ZNF451 CDK9 TTC4 GOLGB1 BRF2 CANT1 ADPRS CLYBL SERINC2 CAMSAP2 NOX1 ACLY SLC39A6 AFAP1L1 CPNE4 PDIA3 TRPM8 MRPS30 PREB SEMG1 TXNDC16 HSP90B1 ZNF552 FRMD4A SCARB2 PAWR RAD50 RPS6KL1 CD38 SACK1A ZFP91 ME2 HOXA13 ECHS1 IRX4 FKBP3 NDRG2 WNT5B PPP3CC ZNF839 STEEP1 CLCC1 LPAR3 ALYREF ATF2 MECP2 SC5D ZBTB20 RDH11 PCLO CSTA PLCD1 BLZF1 KRT9 POU5F1 PPP1R15A CORO2A DLK2 THRAP3 TBC1D12 MBOAT2 PRAC1 DOCK9 PTPRR RRBP1 GRHL2 ALDH6A1 HDAC2 DNAJC5 FOXA1 KLK4 TAF10 LAMP1 SNRNP40 RTCA HNRNPK TMPO CYP4F8 BACC1 SRD5A2 PI15 SEC14L2 TGOLN2 UBQLN2 PIGH GPR108 SCRN2 TMEM179B LCAT ISY1 CFC1B TUFM SLC30A4 MIF ATP1A1 SPMIP8 PRAC2 MRPS15 MED12 HOXD9 TTC6 PSME3 TTC23 PAEP STEAP1 ALOX15B TUT7 TDRD5 DDX1 RFPL2 TMSB15B CD2AP JUNB HMGB1 CYP24A1 NANS ZC3H18 AMACR CDKN1B SGSM1 ZNF407 NUMA1 RBM6 PPP1R8 VPS37C EVA1C PDCD4 TTLL3 ECH1 ELOVL7 B3GAT1 PAK1 ECE1 DNAH8 RPL39 RC3H1 GCNT2 EPHX2 SULT2B1 SATB1 ALCAM ZFTRAF1 USP49 SMARCC2 S100P PSTPIP2 PSPH S100A10 DHX29 ALDH1A3 ELAPOR1 ZBTB10 DPM3 UTP23 EDC3 TMPRSS2 TFF1 SCAF4 VCP C1GALT1 MIA3 TUBA4A DHRS7 TESK2 LAMP2 DOLPP1 CLDN3 TAF5 XCL2 ITGAX PLA2G4F MIMS2 OPLAH RAB4A P3H2 SPTAN1 SCGB1A1 SIAE NR5A2 DNAJC19 SLC45A3 CUEDC1 SERPINB6 GNMT ABAT GPSM2 CD276 MESP1 NUCLEOLIN CHAMP1 PPP4R3B FAM133B AZGP1 COPS5 KIFAP3 PDE9A NDUFV3 KLK3 PRR5 ACP3 CSKMT AAGAB KLK2 C6orf141 CDH3 HSPD1 GLB1L2 LRRC75B SLC27A4 UQCRC1 AKT1 ANXA11 TMSB15A NCAPD2 ASTE1 CERS4 H2BC21 FGR MPC2 ZDHHC3 AKAP1 SEZ6 DCTN2 ITGA8 TRPM4 PDIA4 TNFRSF10D ZNF710 RAD21 HNRNPA1 S1PR5 ZNF35 TMEM141 SLC16A1 TMEM87A ARHGEF37 PAK1IP1 TMEM134 UBA1 VPS28 SERINC5 GATA2 UGGT1 SEMA4B POTEG NSUN4 XRCC5 SMARCB1 FUOM ARHGEF10L AK8 CMC2 P4HB SPRR4 RAB27B MAGED2 BLTP3B RAB3B STEAP2 PLPP6 GLI4 POLR2F FAM135A SRSF6 SIDT1 PKN1 ARHGAP6 TST PAGE4 B2M CST3 ABHD2 CNFN PRKCZ SMS NLRP10 HEXIM1 VWA1 RCAN3 RAD23B PRR5-ARHGAP8 CD44 AKR1A1 HNRNPA2B1 AGA ZNF613 C9orf78 ANXA1 CLDN7 PARK7 B4GALT1 NDE1 SLC38A10 PKP1 LMAN1L GPKOW FBXO7 PPP1CC KIF5A SCAMP2 HOXB13 ACTG2 B4GALNT4 DNAH5 SLC35E1 TTC39A RXRA RPA2 CCDC74B SCGB3A1 SLC39A2 PCP4 SYTL4 H3-4 TMEM101 TARDBP TP53BP1 PSAP DSG2 ANGPT1 CTSG BAG1 SLC39A10 ARFGEF3 UROD ANO7 C6orf62 NSD3 LBP RABEP2 SS18L2 LRR1 ZWINT TBC1D9B PIP KRT8 GPATCH4 MSMB MRPL38 LARP4 EMILIN2 IGF1 FAM174B PRKD1 RRM2B ZNF827 KCNF1 OR51E2 PCCB HNRNPM ALDH4A1 ARHGEF5 MTO1 CWF19L1 UPK3A TDRD6 ASMTL ACAT2 SOCS5 CDH1 ZNF350 WFIKKN2 TRIM68 NPFFR2 BNIP3L DMXL1 ZSCAN29 ZNF24 FBXO25 PITRM1 WASL ANXA3 CREB3L4 PCDHB8 SLC6A3 TGM4 PSCA GFOD2 CCDC186 PRMT3 CANX G3BP2 CKS1B H2AC19 CCDC57 ADAT1 GPATCH2 TMEM132C REXO2 H4C8 SORD N4BP1 NPY UGDH SLC14A1 MRE11 GCK WDR83 USP48 TRPC1 VASP BMPR1B RBL2 COL21A1 ANTXR2 MEIS2 TRAPPC6B SLC37A1 PA2G4 SCG2 ARG2 SLC25A10 PSMB2 PCDHB13 SNX16 PXYLP1 REEP3 LGALS3BP SPDEF C10orf88 CYB561 NDRG3 CD177 MT1A SLC26A7 TSC22D2 VWA5B1 CMTM2 GPLD1 DUS3L CREB1 COQ8B DTNBP1 SACK1F YWHAG PRTN3 SAFB SEC11C RLN1 NCAPD3 IL6ST PATE4 CDR2 TTI2 NEFH SNW1 GIMAP8 ASTN2 PDS5B RWDD2A NME2 EPC1 AR OR51E1 PCDHA3 BAIAP2 ERICH5 SVEP1 MEX3D PRKG1 SSH3 GOLM1 TOP1MT XYLB NBEAL2 PGM3 DCUN1D4 TMEFF2 UTRN FLOT2 IFT56 ERGIC1 TAF1 PRMT5 SF3A1 HNRNPH1 TBC1D15 KCNC2 DFFA PKHD1 MTA2 ATP2C1 CWH43 BAX GLO1 PRCC NKX3-1 FAM3B BICRA VSIG2 NPM1 KRT5 PARN HNRNPH2 PLPP1 BCLAF1 AQP2 DKC1 PPP1R13B YWHAB PATE1 RBM8A USP10 SGSH TTC8 ARFGEF2 NOL6 SSB PMEPA1 ZNF554

Column: 1741-7015-10-39-S5.XLSX-Secreted_or_Shed_Proteins-Additional_Table_5_Table_listing_the_143_proteins_designated_as_secreted_or_shed_from_all_tissues_which_were_identified_in_2_databases
Caption: designated as being secreted or shed (Table 1). Specifically, 26 proteins in the colon, 2**5**  Additional file 5Proteins identified in two or more databases and secreted or shed. Table listing the 143 proteins designated as secreted or shed from all tissues, which were identified in two or more databases  Click here for file
Genes (26): AXIN2 CDH17 CLCA1 NOX1 MUC2 GPA33 PIGR CEACAM7 ZG16 SLC26A3 DPEP1 CLCA4 MUC4 ASGR2 HNF4A USH1C CEACAM5 TRPM5 CEACAM1 MUC12 MUC5B XKR9 GUCY2C VIL1 MT1A LEFTY1

Column: 1741-7015-10-39-S5.XLSX-Secreted_or_Shed_Proteins-Unnamed_1
Genes (25): EMP2 IRX5 LAMP3 CD55 MFAP4 SFTPD SOX1 SCGB3A1 ADAMTS8 HYAL2 SFTPC AGER CYP1A1 SFTPB FMO2 SCGB1A1 CFLAR UPK3B SFTPA2 CCDC17 ABCA3 ADAMTS18 CYP4B1 SCGB3A2 TMEM100

Column: 1741-7015-10-39-S5.XLSX-Secreted_or_Shed_Proteins-Unnamed_2
Genes (56): SPINK1 PRSS3 SYCN REG1B CFTR CPB1 CTRC CELA3B CFC1 CELA3A PRSS2 UCN3 CEL PDIA2 ZNF710 GCG KCNK16 CLPS REG1A REG3G IAPP PNLIP ABCC8 TTR CTRB2 PPY ERP27 NPC1L1 AKAP7 CPA1 PRSS1 G6PC2 CTRB1 CELA2A CUZD1 GP2 PNLIPRP2 AQP8 SLC30A8 NKX2-2 FRAS1 CCDC198 SST PNLIPRP1 KLK1 GAD2 SERPINI2 CELA2B SERPINA4 CPA2 PLA2G1B INS CTRL MAFA SEL1L ERO1B

Column: 1741-7015-10-39-S5.XLSX-Secreted_or_Shed_Proteins-Unnamed_3
Genes (34): TRPM8 PDE9A CREB3L4 PRAC1 ACP3 MPPED2 TGM4 NKX3-1 TTC8 MSMB SCUBE2 KLK4 UPK3A PSCA TMPRSS2 STEAP2 PAGE4 HOXB13 STEAP1 TMEM79 PLPP1 ABCC4 RDH11 NPY SEMG1 FOLH1 SLC45A3 OR51E1 RLN1 KLK2 KLK3 OR51E2 SLC2A12 ZFTRAF1

Column: 1741-7015-10-39-S2.XLSX-Complete-Additional_Table_2_Table_with_lists_of_proteins_identified_in_each_database_for_each_tissue
Caption: strongly expressed in the colon, 679 for the lung, 1,059 for the pancreas and 6**2**  Additional file 2List of all proteins initially identified. Table with lists of proteins identified in each database for each tissue  Click here for file
Genes (21): MAB21L2 ST6GALNAC1 ZG16 CLCA1 COXFA4L3 CASP7 CEACAM7 CEACAM1 LRIG3 VCL SLC26A2 CEACAM5 SLC26A3 NOX1 CALML4 MUC2 CLCA4 MUC12 LRRC31 MS4A12 LEFTY1

Column: 1741-7015-10-39-S2.XLSX-Complete-Unnamed_1
Genes (738): TACC3 PARN SLC28A3 VPS41 TNK2 E2F1 ZDHHC3 AKAP1 ARHGEF10L WTAP PSME3 KCNMB3 RBM15 OCLN PCCB SAFB PA2G4 WDR47 SCRN2 PDIA3 PPP1R8 CROT PCDHB16 IARS2 PPWD1 PTP4A2 GPC3 C22orf15 PANK2 SPTAN1 GOLGB1 H6PD NOA1 MVP MEAF6 CST3 BAX PLXNA1 CDCA2 PDSS2 HTR2B GNAS NLRP10 RB1 ARHGEF5 H3-4 NUMA1 AKT1 MRPL38 TELO2 DDX42 MDM2 SUB1 TERF2 CBX3 NAV2 WASL LASP1 DNAH8 HEXIM1 CCDC28B SPAG5 DHX29 NF2 MTM1 ERP29 PSTPIP2 SDC1 SULT1E1 MTDH POGZ PDE3B SLC35G6 TARDBP DAP3 SERTAD2 CA9 ZSCAN29 ALYREF DYNC2I2 NDUFV3 COPS5 RAD23B GSDMC SLC6A3 PTPN22 PASK RINL ADSL PRKAG2 TST BRF2 LRRC47 SERPINB5 NOTCH1 CEACAM5 ADCY10 IL6ST RPS6KA5 GUCY1B1 CASP8 MDH2 TCF12 GLOD4 USF3 SAMD9L CLIP2 POU5F1 DHX9 GGT6 AKR1A1 DPEP1 SMARCC2 PDHX LMNA PDE4DIP NSRP1 PRMT3 TP53RK RNASEL MTA2 KTI12 REXO2 CDC27 EIF4G2 UQCRC2 HNRNPR PSMB2 TUBA4A CDC42EP4 PLPBP HBS1L MGLL SCAF4 BCLAF1 ERAL1 B2M HIBADH GRK6 PRPF4 SUMF2 AGMAT HPSE ABCC4 TAF10 RAP1GAP GOPC CPT2 KIF2B VASP CCDC144A YBX1 GLCCI1 ZNF511 PPP1CC KLHL7 PPP1R13B MRM3 MAGED2 RRBP1 RPN2 RFFL INTS6 VIL1 ARHGEF11 OTUD6B SAR1A PPM1G CARMIL1 GIMAP8 PPM1E TRPC1 SRSF6 NUDC USH1C CWF19L1 C8orf33 UQCRC1 PAK1 SLIT2 PTPN1 FIRRM ATIC UMPS USP48 CHAMP1 GPR183 KLK7 GOLIM4 ISY1 DFFA PRMT5 TPH1 ETFA KASH5 TAF1 TGFB3 TOP1MT SUN1 BMP2K PRCC HSPA9 DDX1 C1orf116 C8orf58 MEF2D MAD1L1 HAL CDR2 RSPO2 P3H2 P4HB CWC27 MAPK4 OTC SCAMP2 PCDHA3 GPSM2 ADAM17 MKRN2 SLC1A1 DHDDS ERICH5 MDN1 SCIN PSPH KIF1A FAM234B AIRIM RBM5 SHMT2 ZNF518B JUP MLF2 PLGRKT UBTF BCO2 DARS2 UBE2U SERPINF2 ANGPT1 MRPL45 CX3CL1 CD2AP HNRNPH2 KRT20 YWHAB YWHAE HNRNPH1 PROK1 OSTN TPR YARS1 THRAP3 GIGYF1 KCMF1 USP24 AHR YOD1 TNIK RACK1 RPS6KB2 ECE1 POLR2F PREB BAG1 UGGT1 TMEM115 HTATIP2 PPP2R3A SNRNP40 NUP43 TNRC6A NECTIN1 TBC1D15 ICE2 ZMYND11 LTB4R2 ACAT1 GORAB MYO7A PCLO CDC5L PI15 ZC3H15 RGP1 CTSB CKAP2L OGDH TXNIP ASCC3 PCDHGA1 KARS1 CCDC190 CCDC51 XYLB MATR3 NUDT8 ZNF24 SLC16A3 MUC4 UGDH SDC4 RET CSTF3 MYO5B PINK1 PTPRM ETHE1 GRAMD2B HMGB1 LRP6 MUC2 IGBP1 CTSA KRT18 TRIM5 CA13 MECR NR5A2 ITFG1 ASMTL PKHD1 QRSL1 RAB27B SGK1 NME2 POR WDR31 PTCD3 PPP4R1 RAP1GAP2 EPHA8 EIF4ENIF1 SRM ADARB2 PENK ASGR2 SSB STK24 HNF4A WASF1 USP47 VWA5B1 IQCC RELA POLG2 AP4B1 VPS28 POLA1 NAPRT SERPINB6 ERGIC1 MAP7 HSD17B4 KTN1 SLC16A1 ACTL9 ARSA TJP2 NBL1 CDCP1 CTSS WHRN SENP2 MEIS2 WIPF3 ROCK1 R3HCC1 ERN1 MUC5B SLC29A1 P2RY1 MRPS15 PRKCH SETD3 BCL2L15 IZUMO2 UROD S100A10 GRPEL2 RIOK3 MRPS30 TNFRSF1A TUT7 ETFB TTK MAPK13 TXN2 RXRA MRAP CASP6 CEP164 MYO18A TBC1D22B LZTS1 MAPKAPK5 TBX2 TTC4 GJB1 SFSWAP NFIA MRPS22 PAWR KLC4 EIF3A GPATCH2 IMPDH2 YY1 TRIOBP LETM1 C8orf48 ALPK2 TACC1 CCDC15 KIF1C ANKRD30A CDH17 PHB2 YBEY PRRC2C PIK3C2A RPL10 IL24 PYCARD CANX MRE11 RBM6 CRYBG2 SHC1 RNF19A CKAP5 GSTK1 MICU3 CYCS TOP1 TRIM42 COQ3 GTF2I NPFFR2 MT1A PIGR ACAT2 YES1 PTGER4 CCDC57 RAD21 STEEP1 TMCO6 XRCC5 JUNB CASK SELENBP1 TMEM87A GHRL PRRG4 RPUSD2 MAPK1 TTC7A MUL1 NCAPG SOS1 SPINK1 RBL2 MS4A7 MPP3 MPHOSPH8 IDH3G LUC7L3 MRPS10 VSTM2A CD151 IFT56 GPKOW RPAP3 TGOLN2 DKC1 DECR1 CEP192 COL21A1 PARP14 HSPD1 PAX4 RIPK1 MAPK3 GPA33 KIF11 PPP1R15A ATXN3 CCL2 ACADS PITRM1 ILDR1 PRKCD HNRNPA2B1 VCP ACBD5 APBA1 IQGAP1 TP53BP1 OXSM SP100 EXD2 PTH1R PKD1L1 CCDC186 KSR1 HSP90B1 TCP11L2 THRA RHOT2 TRIM4 USP43 PLEC MAP4 BLTP3B TUBD1 AS3MT ANKRD26 ZFPL1 MUC1 OPLAH TUFM ZNF704 PCNX4 ZWINT CUL5 CREB1 DDHD2 TDRD1 PIK3CA ACADM PPP2R5D TTI2 ALDH5A1 CA2 NDUFA8 MAN2A1 EIF3I PPP4R3B CDKL5 MRPL40 SMARCC1 EIF2AK3 MCM7 LRRC1 SAXO6 ZFP91 SPTLC1 CEP350 CANT1 ATP2A3 RPS6KA3 TPK1 PPA1 ACSL1 ZCCHC8 MAP3K8 ERC1 SIRT2 VAPB ATRX LIF LAMP1 RBM8A PPAN WDR83 HDAC2 PALD1 RIOX2 KIAA0753 TOMM20 BBOF1 ASS1 KDM6A CDH1 HPRT1 STAM2 SF3A1 RAB11FIP3 CKS1B MKS1 ZBTB7B CNTROB XRCC1 EBAG9 KIF1B NQO1 CA12 ALDOA HNRNPM SAMD9 MCM4 SPMIP3 CDK7 ATP8B1 TXNL1 MUC12 KIF5A BEND2 GRB10 RELCH ZFC3H1 CMTM2 AAGAB NUCLEOLIN GSK3A CHEK2 SMC1A CAMK4 MRPS7 DSG2 TAF4 PSAP AKAP9 ZNF677 PCDHB15 SNW1 IL1R2 MYOM2 DENND4C CDH3 ADPRS RRM2B KIF18A NDUFAF1 NEU1 AARS1 USP10 RAD50 NFATC3 EFCAB13 ZNF326 GINS4 PRKAB1 NAA16 GRN SMC4 BAG4 CC2D1A SMARCB1 ALAS1 TMEM132C KCNF1 RABGGTB SMAD4 BTBD8 ZBTB8B RUSC1 UFSP1 WHAMM CHD1L KRTAP24-1 HDAC1 ESS2 ATP1A1 NUP153 GNE TAF5 HNRNPK ZC3H18 CUL2 AHSA1 SGSM2 SLC25A10 CLCC1 ACOX1 MRPL41 IFT74 LGALS3 DUS3L NPM1 PWWP3B IQGAP3 ALDH18A1 CSNK2B CDK16 PDCD4 SVEP1 KYAT3 SPTBN1 LRRC40 IL3RA CRYZ ME2 ADAT1 DNMT3A SMARCA5 SNX16 RPA2 WIPF2 LRBA PSMB1 USP28 PICALM NEK1 MED19 SERAC1 OAS1 BLZF1 MAPKAP1 AK8 HECW1 PDIA4 MMACHC HNRNPA1 MAP2K6 GPR132 BACC1 TFF1 MAST3 TLR5 C9orf78 MTHFD1 RPS6KA1 GTF2E2 CDK5RAP3 NSD3 AXIN2 ZNF830 NHERF1 ID2 PCYT2 SERBP1 MED12 ZNF276 COBL APIP LARP4 PECR PRUNE2 SLC6A6 SCARB2 RNF157 TMPO CSKMT KIFAP3 KRT19
